Paper: PMC6776511
Source: Rummagene, which extracts columns of genes from supplementary tables. Genes are given as human symbols even where the study used another organism, and not in the table's order.

Column: 41598_2019_50718_MOESM4_ESM.xlsx-stroma-symbol_hsa
Caption: Among the 110 proteins resulting from homology mapping between the two species (Supplemental Table **S3**)  Supplementary table S3
Genes (104): LDHA, ASPN, HSPA5, ALB, DCN, KERA, CLU, LGALS1, AHNAK, KRT14, RPS27A, CFH, SRPX2, PPIA, GC, TGFBI, TUBA1A, TNC, PSAP, ANXA1, APOH, PRELP, GSTP1, EFEMP1, FTH1, DPT, APOE, HSP90B1, PCOLCE, HSPA8, PGAM1, BGN, YWHAZ, GSN, COL1A2, COL6A3, AGRN, FGA, TXN, S100A6, ALDOA, PRDX6, SH3BGRL, HSPG2, THBS1, SFN, MYH9, TF, COL1A1, ANXA5, LTF, PRDX5, COL6A1, ALDH3A1, DBI, THBS4, C3, OGN, PKM, SERPINA3, TXNDC5, FN1, PGK1, GAPDH, ENO1, KNG1, FLNA, REXO2, PDIA4, TKT, KRT12, ANXA2, KRT5, FMOD, COL7A1, HSP90AB1, APCS, FBLN5, LRP1, APOA1, TUBB4B, H2BC15, LGALS3BP, LMNA, LUM, VCL, COL6A2, TAGLN2, FTL, PDIA3, HTRA1, PLEC, UBC, SERPINA1, ITGB1, CD44, MYDGF, PTGDS, ACTB, P4HB, ECM1, SERPINF1, POSTN, TXN2

Column: 41598_2019_Article_50718.nxml--Unnamed_0
Caption: of these proteins were upregulated in the murine sutured and human CNV samples (Table **2**)  ECM proteins with a common expression changes in mouse and humanLFCTNCFN1DCNLUMCOL6A1COL6A2COL6A3
Genes (7): DCN, FN1, COL6A1, TNC, COL6A2, LUM, COL6A3

Column: 41598_2019_50718_MOESM3_ESM.xls-Core_Matrisome_Hs-Gene_Symbol; 41598_2019_50718_MOESM3_ESM.xls-Corneal_stroma_vs_Core_matr-Gene_Symbol
Caption: ECM regulator proteins, 14 ECM affiliated proteins and 17 secreted factors (Supplemental Tables S1C, **S2**)  Supplementary table S2
Genes (272): MFAP1, THSD4, OTOG, COL6A3, SLIT2, PXDN, EMILIN2, LTBP2, COL9A1, COL19A1, COL14A1, COL4A5, THBS2, LTBP3, RSPO3, COL22A1, LTBP1, COL1A1, CILP, TNXB, COL1A2, ABI3BP, DMBT1, LUM, PRG4, MGP, MFAP3, POMZP3, INTS14, SPARCL1, VIT, PCOLCE, FGL2, NTNG1, HMCN2, PXDNL, TSKU, RSPO1, MATN4, OIT3, FNDC8, COLQ, NID1, COL17A1, KERA, SLIT1, PAPLN, ZP4, LGI3, HMCN1, COMP, TNN, FNDC1, COL21A1, COL12A1, ELSPBP1, FBN3, FGG, SPOCK3, GLDN, IGFBP6, CRELD2, CCN2, NTN1, NTN5, COL18A1, CRISPLD2, FMOD, LAMC3, MFAP2, VCAN, TNR, BCAN, FGL1, NELL2, HAPLN1, TINAGL1, CILP2, VWF, EFEMP1, IGFBP5, DPT, COL28A1, COL4A6, AMELX, COL20A1, COL6A6, CCN5, THBS3, ECM1, SPOCK2, SMOC1, DCN, COL27A1, SVEP1, LAMA1, DMP1, LAMB2, ECM2, FBN2, OGN, TECTA, CCN1, MATN3, LAMA3, FGB, THBS4, VWA2, NDNF, AMELY, SPON2, INTS6L, PRELP, NTN4, BSPH1, COL5A2, LGI1, SPOCK1, COCH, VWA1, TNFAIP6, ZP2, VWA5A, MATN2, NTN3, EPYC, COL9A3, LAMB4, FBN1, CTHRC1, LRG1, VWA3A, COL4A2, RSPO4, LAMA5, NID2, RELN, HAPLN3, ELN, PRG3, SPON1, FBLN2, OMD, COL15A1, IGFBPL1, VWA3B, TSPEAR, KCP, SLIT3, EGFLAM, SRGN, COL7A1, THBS1, NYX, DSPP, COL23A1, POSTN, IGFBP7, SBSPON, CRISPLD1, NELL1, TINAG, ACAN, BGLAP, COL6A1, AEBP1, COL2A1, SRPX2, SNED1, OPTC, MMRN2, MFAP4, SPARC, ZP3, CDCP2, EFEMP2, COL4A3, MXRA5, EMID1, VWA5B1, OTOL1, GAS6, COL5A3, SPP1, COL26A1, CHADL, SRPX, PRG2, ZPLD1, MATN1, AMBN, COL4A1, HAPLN2, COL8A2, EMILIN1, MFAP5, ADIPOQ, COL3A1, BGN, FRAS1, HAPLN4, LTBP4, TECTB, IGFALS, MMRN1, VWCE, CHAD, EDIL3, LAMC2, COL8A1, COL13A1, ANOS1, SMOC2, CCN6, COL24A1, COL16A1, MEPE, TGFBI, COL6A5, FGA, LAMC1, NCAN, IGFBP1, TNC, ASPN, COL4A4, IBSP, COL11A2, CRELD1, PODNL1, NTNG2, EMILIN3, CRIM1, AGRN, IGFBP4, IGFBP2, IGSF10, LGI2, VTN, PODN, BMPER, FNDC7, COL9A2, COL10A1, FBLN1, IGFBP3, ESM1, MFGE8, LAMB3, ZP1, VWDE, IMPG1, VWA7, FBLN7, LAMA4, LAMA2, PCOLCE2, RSPO2, COL25A1, COL5A1, COL11A1, COL6A2, CCN4, EYS, LGI4, NPNT, LAMB1, HSPG2, IMPG2, VWA5B2, FN1, FBLN5

Column: 41598_2019_50718_MOESM3_ESM.xls-Matrisome_associated_Hs-Gene_Symbol; 41598_2019_50718_MOESM3_ESM.xls-Corneal_stroma_vs_Matr_ass-Gene_Symbol
Caption: ECM regulator proteins, 14 ECM affiliated proteins and 17 secreted factors (Supplemental Tables S1C, **S2**)  Supplementary table S2
Genes (750): FGF18, FSTL1, PRSS2, SCUBE1, PRSS1, AMBP, TGM2, CCL25, WNT10A, MMP10, C1QTNF5, MMP13, FASLG, MUCL1, BMP8A, SEMA6D, FGF14, LGALS9B, CXCL9, CSHL1, C1QL2, PI3, MMP26, SERPINF1, FREM2, TNFSF8, INS, IL24, FAM20C, IFNE, FGF3, TLL1, MUC5AC, IFNA17, CTSO, CX3CL1, LGALS13, SFTPB, FAM20A, SLPI, XCL2, INSL5, GPC2, F13A1, PF4, SEMA6C, CLEC11A, CXCL1, MMP24, ISM1, SHH, CXCL3, ANGPTL2, VWC2L, CELA2B, LIF, SERPINB13, ANGPT1, SERPINB3, SERPINB5, ADAMTSL3, SERPINA1, CCL22, LOXL1, SERPINB9, TGM6, C1QTNF6, ANXA11, WNT4, FGFBP2, PAPPA, NTF3, SEMA7A, CFC1, XCL1, CTSG, SERPINB12, WNT7A, SERPINC1, LGALS9, CD209, SERPINI1, HPX, SERPINB8, IL17A, CTSS, CLEC2A, EGFL8, MASP1, ITIH2, IL22, BMP15, SFRP2, ANXA9, PAMR1, IFNB1, ST14, CBLN3, ADAMTS7, CHRDL2, S100A5, IFNA4, CCL27, CST1, CRLF1, HGF, LOXL4, IL17D, PTN, LGALS16, CSF3, CXCL14, FCN2, SEMA6B, CLEC14A, TNFSF15, ANXA4, WNT8B, ADAM12, C1QTNF1, CLEC4C, BMP5, ADAMTS15, F7, SEMA3G, S100G, LGALS1, IGF2, PAPPA2, S100A11, ANXA8L1, GREM1, HYAL1, ADAM9, ADAMTS8, FGF23, BMP8B, LGALS3, CCBE1, CXCL2, C1QTNF4, CXCL12, S100A14, TGM3, MMP20, EPGN, ADAMTS4, INSL6, INSL3, MMP28, MUC22, F9, IL9, CCL4L2, MMP3, CCL28, FAM20B, TPO, GPC5, TNFSF12, SULF1, HHIP, TGFB1, CLEC4D, ADAMTS12, LEP, PLXNA2, F2, PSPN, SERPINE3, TNF, GDF5, PLXNC1, ADAM23, CTSF, SFTA2, CLEC7A, ADAMTS18, PLG, ADAM21, AGT, C1QTNF8, PLXNA4, SCUBE3, REG3A, OGFOD2, S100A6, CCL4L1, GDF11, CTSC, CST11, LMAN1, TNFSF9, S100A4, BTC, CCL24, SFTPA1, PDGFC, LTA, CSH1, EGF, WNT9A, HTRA4, GDF10, SEMA4F, LTB, ANGPTL7, LGALS9C, IHH, PDGFD, FGF2, ITIH3, IL11, MUC7, CSTB, CFC1B, PARM1, SEMA3D, IL1B, ANXA10, IL38, FCN3, BMP2, NRTN, CLEC17A, CTSV, CXCL10, TGM5, REG4, FREM1, SDC2, ADAMTS9, ELFN2, IFNA8, WNT11, IFNW1, SERPINE2, ADAM28, HBEGF, OVGP1, C1QB, ARTN, MSTN, PRL, CLEC4F, ADAMTS1, MEGF9, CTSK, GDF2, LGALSL, MEGF6, IL25, INS-IGF2, CCL26, RPTN, SDC3, PCSK6, S100B, IL13, SDC4, IL6, NODAL, CHRDL1, TNFSF14, TGFB3, CST5, LPA, SERPINB6, VEGFA, ANGPTL3, HCFC1, SEMA3A, ADAMTSL2, FRZB, HGFAC, CCL15, INHBC, CPAMD8, MEGF10, ADAMTS13, EGLN3, WNT1, AMH, FGF5, LGALS12, BMP6, CCL2, HMSD, ADAMTS17, SDC1, P4HTM, LOXL2, CCL7, CSTA, CPN2, SERPINA3, IGF1, C1QL3, CCL13, CLEC1A, CLEC3A, CLEC18B, WNT7B, S100A7, GDNF, ANXA3, ADAMTS10, FGF19, ELFN1, WIF1, IL12B, KNG1, FGF8, CTSE, SERPINA6, TNFSF13, CXCL5, CCL4, COLEC12, MMP16, MMP25, SERPINB1, PCSK5, CHRD, MST1, TIMP3, EBI3, WNT8A, MEGF8, IL1A, SEMA4G, ADAM20, ADAMTS6, WNT9B, NRG3, CSF2, ELANE, S100A13, VEGFB, IL36RN, P4HA3, KY, S100A9, CNTF, HPSE, IL16, SERPIND1, S100Z, SEMA5B, CSTL1, MUC13, SEMA4D, ITIH6, C1QL1, ADAM19, CBLN4, CRNN, ADAMTS5, CLCF1, IL19, IL7, SERPINB7, FGF16, CLC, COLEC10, IL17F, TGM1, HRG, MUC8, PLXNA1, GDF6, CLEC18A, CBLN2, SERPING1, CST6, SPAM1, CELA1, ANGPTL6, PDGFB, MUC4, CST9, EDA, IFNK, KAZALD1, MEGF11, C1QTNF3, LEFTY2, NRG2, CTSL, FGF6, GPC4, TNFSF10, SERPINA10, CCL14, ADAMTS20, CRHBP, SEMA4C, INHBA, SERPINB11, CCL21, ADAM29, F13B, PLXDC1, LGALS7, TMPRSS15, CST4, VEGFC, IFNA14, LGALS4, CLEC2D, ANGPTL4, TNFSF4, LOXL3, FREM3, PPBP, NGLY1, CST7, IL37, CLEC4E, LEFTY1, BMP7, BMP3, MBL2, CBLN1, LOX, F12, SERPINI2, SERPINA9, PLOD2, CRIPTO, ITIH1, ITLN2, IL34, HCFC2, CLEC3B, ITIH4, MMP11, CLEC2L, ADAM8, WNT5A, C17orf58, CCL8, PF4V1, AREG, IFNA5, P3H2, SFTPC, IL36B, TNFSF11, A2M, HTRA3, CTSA, IFNG, ANXA6, CCL3, FSTL3, CLEC19A, CST9L, FGF22, REG1B, MMP8, IL4, CST3, ISM2, S100A2, ANXA1, CCL23, ADAM15, CELA3B, WNT2B, ADAM11, IFNA21, SEMA5A, CLEC4A, NTF4, GDF3, SEMA4B, HPSE2, REG1A, S100A3, IL5, CCL11, FGF21, IFNA13, SEMA3B, FGF4, ADAM32, ZFP91, IL12A, IL17C, HYAL3, ADAM33, IL15, SERPINA12, IL18, BRINP2, GDF9, SULF2, ANGPT2, TNFSF13B, IL17B, PDGFA, CTSZ, ADAMTS14, IL36A, WNT5B, IL20, TGM4, ADAMTS3, P4HA1, LGALS8, INHBB, MASP2, SERPINF2, SFTPD, SERPINB10, NRG1, PLXNB2, OPRPN, ANXA13, IL3, MMP17, CLEC4G, PLAU, MEP1B, ANXA7, NRG4, CXCL13, IL2, GDF7, ITIH5, CLEC6A, EPO, IL10, GDF1, SERPINH1, PLOD1, ANGPTL1, ADAMTS16, IL36G, ANXA2, MUC2, BDNF, TNFSF18, CTF1, IFNA10, CSH2, FGF1, CSPG4, SFTPA2, PGF, CLEC1B, SERPINA11, A2ML1, SERPINB2, CTSW, ADAM17, TIMP1, ITLN1, CXCL11, ADAM30, MUC17, WNT10B, GRIFIN, PRSS12, CXCL6, PLAT, MMP1, CSF1, EGLN1, TIMP2, S100A1, FGF13, C1QC, SEMA3E, SFRP4, IFNA1, S100A16, LGALS14, PLXND1, SFRP1, MUC15, GDF15, CLEC18C, MUC1, LMAN1L, TLL2, IFNA2, GPC3, ADAMDEC1, CTSD, PIK3IP1, F10, PLOD3, CSPG5, GPC6, MMP2, C1QTNF9, CELA3A, WNT2, S100A7A, DHH, CST8, MMP21, IL26, MEP1A, COLEC11, ADAMTSL1, PLXNB3, FGF12, OGFOD1, CCL5, TCHH, TGM7, CCL18, CRLF3, ADAMTS2, SEMA6A, MUC19, CELA2A, SERPINA7, MMP27, TGFA, MMP9, MMP15, NGF, FST, SFRP5, HABP2, EMCN, TGFB2, MMP14, HYAL2, ADAM18, EREG, MUC21, CCL20, SERPINE1, KITLG, WNT6, WNT3, BMP4, PLXDC2, FLG, ANGPTL5, C1QL4, CTSH, CST2, SEMA3F, SEMA4A, MUC5B, BMP10, VEGFD, IL23A, P4HA2, SCUBE2, CLEC12B, SERPINB4, MMP19, ANXA5, S100A12, P3H3, IFNA16, IFNA6, ADAMTSL5, LGALS2, C1QTNF9B, VWC2, P3H1, INHA, REG3G, FLT3LG, C1QTNF2, CCL3L3, FGF7, PLXNB1, CLEC12A, MDK, MMP12, S100P, PLXNA3, OSM, EGLN2, PRSS3, ADAMTSL4, PZP, ADAM22, GPC1, INHBE, CCL16, MUC3A, MUC6, ADAMTS19, EGFL7, FGF17, THPO, FLG2, GH1, CLEC4M, WFIKKN1, SERPINA2, EGFL6, CCL19, SEMA3C, WNT16, ADAM2, CLEC9A, SERPINA5, FGF9, S100A8, CTSB, CCL17, FGFBP1, BRINP3, ADAM10, S100A10, BMP1, CLEC10A, GH2, CLEC2B, ANGPT4, C1QA, CXCL8, IL1RN, C1QTNF7, FGF11, MUC16, TIMP4, WNT3A, ADAM7, SERPINA4, MUC12, ANXA8, MMP23B, FGF20, TCHHL1, IFNA7, WFIKKN2, CLEC5A, MUC20, FGFBP3, CD109, CCL1, MMP7, HRNR, HTRA1, ASTL, HYAL4, FCN1, FGF10

Column: 41598_2019_50718_MOESM3_ESM.xls-Corneal_stroma_vs_Core_matr-Gene_names_human_corneal_stroma; 41598_2019_50718_MOESM3_ESM.xls-Corneal_stroma_vs_Matr_ass-Gene_names_human_corneal_stroma
Caption: ECM regulator proteins, 14 ECM affiliated proteins and 17 secreted factors (Supplemental Tables S1C, **S2**)  Supplementary table S2
Genes (637): HNRNPC, COL12A1, SERPINA1, CTSD, HSPA5, IDH2, FLNC, PRDX5, FIS1, EIF4A2, NSFL1C, GDI2, S100A12, AHSG, C6, GRN, COL7A1, GSTM1, FKBP9, LAP3, HNRNPA1L2, PRDX1, B2M, SPTBN1, ACTB, ANXA5, UBB, H1-3, LMNB2, RAB1B, CTHRC1, PSMA3, S100A11, HEBP2, SPTAN1, GSR, ITIH4, CAPG, RPN1, FABP4, TPM4, HINT1, PLEKHH1, FGG, C8G, ARF3, MME, DEFA3, ALDH3B2, SERPINA3, CD55, C1QC, HSPG2, GSTP1, ALDH9A1, FABP5, LSP1, PCYOX1, ANPEP, TKT, PFN1, JUP, GSTM2, TPI1, AGA, CFHR2, ANXA7, ARHGDIB, CNN2, APOH, CD81, PDE6H, HLA-DRA, CP, COL8A1, APOA4, PLS3, FN1, ACTN4, COL4A6, TXN, COL6A2, ACTN1, ARPC4, LGALS3BP, FMOD, PPIA, RPL30, MAMDC2, PTGDS, PPL, AKR1B1, GAPDH, COL3A1, TACSTD2, APCS, GPHA2, TNXB, FCGBP, FLG2, LGALS1, KNG1, RAD23B, ACAN, FBP1, H4C1, KRT17, SERPING1, TMT1A, HTRA1, CLTC, YWHAQ, RCN1, BANF1, PYCARD, PLG, FGFBP1, KRT12, COX5A, RACK1, TUBA1A, HNRNPH2, CA3, KRT14, AZGP1, RBP4, RAB11A, SERPINB1, C1R, PSMA5, MANF, ORM2, PLXDC2, LAMB3, IGLL5, KERA, SERPINH1, SPON1, STIP1, LAMA3, S100A10, SOD1, TSPO, ALDH7A1, HSP90AB1, HLA-DRB3, SRSF3, SERPINB5, COPB2, CA1, RPLP0, TUBB4B, CALD1, FRZB, EPB41L2, CFI, ITGB1, NQO1, COL11A2, COX6B1, HEYL, GML, OGN, ACTG1, SLPI, PIGR, P3H1, NACA, PGD, YWHAG, PEPD, MPO, IFI30, FGA, ANXA1, HNRNPA3, ITIH2, ACO1, UBA1, RAD23A, SAR1A, HPR, KRT19, HNRNPA2B1, CLEC11A, CD59, CLIC1, OLFML1, LYPD3, S100A4, XRCC6, RAC1, C9, C5, VTN, EZR, GPX3, MT2A, COL18A1, TAGLN2, MFGE8, ORM1, THBS2, ELANE, CEACAM8, PCOLCE, NONO, MYOC, CTSZ, MIF, TYMP, KRT5, ACTR2, KRT1, PGAM1, APOA2, IQGAP1, TGM2, LDHB, NID2, COL6A3, TMED9, PTBP1, S100A8, APOB, LAMP2, TMSB10, FLNA, YWHAH, FTH1, TAGLN, CALML5, CPPED1, COL15A1, TXNDC12, SERPINF1, PEBP1, DCD, PRKCSH, DYNC1H1, LTBP2, ITIH1, APOA1, MARCO, PSME2, LOX, PGRMC2, COMP, ANGPTL7, CFB, TPM1, AFM, COL4A3, COL5A2, ECHS1, LAMB1, GPHB5, F12, GNS, TIMP2, NID1, MMP1, COMT, ATP5F1D, FBLN1, EFEMP2, RCN3, SELENBP1, CYB5R3, SFN, CD163, TALDO1, VCP, GPI, OPTC, EVPL, UCHL1, LTBP4, AHNAK, TUFM, GSTM3, FTL, CD9, ALB, ESD, MYL12A, STEAP4, S100A9, HTRA3, KRT3, HNRNPA1, YWHAB, KRT13, C8A, PRDX2, CTSS, THY1, LAMP1, CAPN2, CHCHD2, CAMP, RETN, GNB1, HSPD1, PAPLN, F2, PGRMC1, H2BC26, LYZ, CLEC3B, ANXA4, FGB, ITGBL1, H2AC6, CALM3, TPSAB1, HMGB1, CFP, PSAP, HLA-DPA1, CD34, SFPQ, KRT9, LAMC1, NME1-NME2, DSG3, DKK2, TGFBI, MYH7, H2AC14, ADH1B, GC, CFH, TINAGL1, C4BPA, ARF4, TIMP1, CAP1, TUBB, H3-7, HSPA6, ALDH3A1, MRC2, LAMB2, HBD, JCHAIN, SERPINA4, AHCY, RNASE4, HSP90AA1, M6PR, FSTL1, GRB2, CSTB, CALML3, ACTG2, FBLN7, LMNA, MYH10, VWF, THBS4, LCN2, P4HB, PIP, HSPA1B, DPYSL2, EIF5A, TRIM29, ALDOC, LCN1, HSPA8, RPLP2, ADIRF, CEACAM1, ITGB4, LGALS3, KRT10, CCN2, HSPA9, RNH1, PGK1, FLNB, OLFML3, F13A1, HADHA, CLU, COL4A1, COL1A1, CKAP4, A1BG, LOC102723407, MFAP2, A2M, ITGB2, DSP, SH3BGRL3, SPARC, C7, APOE, CD14, TMSB4X, SRM, PDIA3, GNAI2, LAMA4, ERH, SPP2, HNRNPH3, BCAP31, BST1, HLA-DQA1, ICAM1, HLA-A, COL4A4, IGFBP6, S100A2, ENO1, PARK7, GAA, ILF3, FCGR3A, PDLIM5, YWHAE, PDIA6, LDHA, CCT3, EHD2, VCAN, AGRN, ARCN1, CDC42, H3-3B, C8B, HSPB1, EHD3, KRT18, LGALS7, ANGPTL2, ATP1A1, RPTOR, TPR, MFAP5, CTSG, COL5A1, ECM1, TTR, ANXA6, YWHAZ, MYH9, GSN, TMED7, ANG, CYCS, GDI1, LRP1, DSTN, CRYAB, CFL1, ITPRID2, EFHD2, BGN, COL14A1, FSCN1, TUBA4A, PYGB, NDRG1, ALDOA, COL6A1, S100A6, EEF1G, MYDGF, KRT16, PLIN3, HNRNPK, MYH14, COL4A5, VIM, CRTAC1, COL1A2, ATP5F1A, GUSB, MARCKS, HPX, VDAC2, MDH2, PI16, SERPINC1, APOC1, RPS12, H2BC15, C1S, COPG1, BASP1, PDIA4, ANXA2, HDGF, GPNMB, KRT4, RAP1B, DBI, CRK, IGFALS, THBS1, SIRPB1, DMBT1, AMBP, EPPK1, CDH1, ATRN, ALCAM, TIMP3, CST3, S100A13, AEBP1, STX7, LUM, LAMA5, CD5L, FGL2, FBLN2, DPP4, DPYSL3, POSTN, PSCA, LCP1, PLA2G2A, TNN, ATP5F1B, PRELP, SRPX, SQOR, TUBB2B, RHOC, APOD, HNRNPD, ASAH1, LRPAP1, AKR1C2, RNASE1, MFAP4, PGLYRP2, ALDH1A1, EEF2, CXCL8, TF, CPXM2, NNMT, AKR1A1, HSPE1, FBN1, PRDX6, SOD3, C3, DKK3, ARHGDIA, ERP44, THSD4, HBB, RPS3, GSTO1, LTF, MMP3, TPM2, CSTA, HRG, PRDX4, OTUB1, CAPZB, NPC2, ARPC2, CAV1, LASP1, TPM3, MXRA5, HNRNPH1, MSN, EFEMP1, TXNDC5, CFHR1, QPCT, FAP, COL8A2, MMP2, GNB2, RAB10, CANX, VCL, TLN1, TNC, HBA1, ACTR3, GLG1, PKM, HSP90B1, VDAC1, MATN2, CCT2, FBLN5, PPP1R7, KCTD12, STOM, SOD2, SLC44A2, AGT, LAMC2, CORO1C, KRT6A, PTMA, CAPZA1, DLD, WDR1, ASPN, VIT, HLA-DRB1, ENO2, CD44, GLRX, MMP10, EEF1D, WARS1, SH3BGRL, LMNB1, CTSB, H1-4, CALR, REEP5, CORO1A, PPIB, SRPX2, CAPZA2, HP, EMILIN1, DPT, CCT6A, DCN, PLEC, HRNR

Column: 41598_2019_50718_MOESM3_ESM.xls-Corneal_stroma_vs_Core_matr-93_common_elements_in_Corneal_stroma_and_Core_matrisome; 41598_2019_50718_MOESM3_ESM.xls-Corneal_stroma_vs_Core_matr-60_common_elements_in_Corneal_stroma_and_ECM_glycoprot
Caption: ECM regulator proteins, 14 ECM affiliated proteins and 17 secreted factors (Supplemental Tables S1C, **S2**)  Supplementary table S2
Genes (93): OGN, MFAP2, ACAN, COL11A2, LTBP4, COL4A3, PRELP, FGB, LAMB1, PAPLN, FGL2, HSPG2, LUM, MXRA5, FBLN1, COL14A1, FBLN5, COL12A1, LTBP2, COL8A2, IGFBP6, LAMA3, LAMC2, TNN, COL5A1, COL5A2, MFAP5, TNC, SPARC, LAMB3, THBS4, TINAGL1, NID2, AGRN, SRPX, ECM1, VCAN, DMBT1, AEBP1, VIT, VWF, OPTC, FMOD, COL1A2, DCN, POSTN, FGA, COL18A1, NID1, LAMA4, CTHRC1, MATN2, THBS2, ASPN, FGG, COL4A1, IGFALS, CCN2, BGN, FN1, PCOLCE, LAMA5, TNXB, THSD4, VTN, EFEMP1, SRPX2, COMP, COL1A1, COL3A1, COL6A1, COL4A4, COL15A1, COL4A5, LAMB2, EFEMP2, MFAP4, SPON1, KERA, THBS1, COL7A1, DPT, COL6A3, COL4A6, FBLN7, FBLN2, LAMC1, FBN1, TGFBI, COL8A1, EMILIN1, COL6A2, MFGE8

Column: 41598_2019_50718_MOESM3_ESM.xls-Corneal_stroma_vs_Matr_ass-74_common_elements_in_Corneal_stroma_and_Matrisome-associated; 41598_2019_50718_MOESM3_ESM.xls-Corneal_stroma_vs_Matr_ass-14_common_elements_in_Corneal_stroma_and_ECM_affiliated
Caption: ECM regulator proteins, 14 ECM affiliated proteins and 17 secreted factors (Supplemental Tables S1C, **S2**)  Supplementary table S2
Genes (74): HRNR, F12, ANXA2, AGT, SERPINH1, F2, CST3, S100A10, SERPINC1, MMP2, CLEC11A, PLXDC2, TIMP3, MMP10, AMBP, SERPINA3, S100A4, HTRA3, S100A12, ANXA1, ANXA6, C1QC, FGFBP1, ELANE, MMP1, TGM2, ANGPTL2, PLG, LGALS1, A2M, ANXA7, LGALS7, SERPINA4, ITIH4, TIMP2, MMP3, HPX, FRZB, CTSD, FSTL1, ITIH2, SERPING1, CTSG, S100A8, S100A9, LGALS3, CLEC3B, S100A11, LOX, ANXA4, CTSZ, ITIH1, HTRA1, TIMP1, S100A6, SLPI, P3H1, SERPINA1, HRG, CTSB, CXCL8, SERPINB1, F13A1, CSTA, CSTB, ANXA5, CTSS, S100A2, FLG2, KNG1, SERPINB5, S100A13, ANGPTL7, SERPINF1
